Source: Rummagene, which extracts columns of genes from supplementary tables. Genes are given as human symbols even where the study used another organism, and not in the table's order.

Genes (14): CCL2, CCL5, CXCL10, FGF2, IL10, IL13, IL15, IL17A, IL2, IL3, IL5, IL6, IL7, IL9
Column: 12916_2024_3500_MOESM4_ESM.xlsx-S30_Blood_in_sample_vs_no_blood-Immune_markers

Paper: PMC11229265
